Paper: PMC12752552
Gene lists read by software from the paper's tables and supplementary files (Rummagene). Names were converted to human gene symbols, whatever the organism studied; row order is not kept.

Column: ADVS-12-e09930-s001.xlsx-Table_S4-Table_S4_Markers_collected_from_classical_and_basal_tumor_cells
Genes (20): AGR2 CEACAM6 CLDN18 CTSE ELF3 ERBB3 FAM3D FOXQ1 FXYD3 GATA6 LGALS4 LYZ PLA2G10 PRR15L S100P ST6GALNAC1 TFF1 TFF2 TSPAN8 VSIG2

Column: ADVS-12-e09930-s001.xlsx-Table_S4-Unnamed_1
Genes (22): CKS2 CST6 DHRS9 FERMT1 HMMR KRT13 KRT14 KRT15 KRT17 KRT6A KRT7 KRT81 LEMD1 LY6D S100A2 SACK1A SCEL SERPINB4 SLC2A1 SPRR3 TNS4 VGLL1
